Gene lists read by software from the paper's tables and supplementary files (Rummagene). Names were converted to human gene symbols, whatever the organism studied; row order is not kept.

Genes (2321): CD44, ST6GALNAC6, PPP1R12A, CACNA1S, ARRB2, EGFR, NEU3, SH3KBP1, NCOA2, AXIN2, NAA38, CARD8, RPS9, SH3GLB2, RFNG, CNTNAP1, DDB1, STEAP1, HLA-A, IRF1, AQP3, AP3M2, FLT3LG, NARS2, CASP8, CYLD, EPN1, TUBA1B, F2RL1, ITCH, PRKCA, GNAL, ACSL5, PIN1, PSEN2, MRPL14, B4GALT2, JAK3, RPS24, ALOX5, F3, MAPK14, RPL7, EHD2, CNOT8, UBE2G1, GNAQ, VPS4B, DNM3, NCAM2, PPP1R1B, MRPL10, COL5A2, NEO1, GRK3, ATP6V0A2, SRSF7, GUSB, MBTPS1, CALCRL, RPS6KA1, SMURF1, PML, MRPL1, PSMC4, MRAS, EIF3CL, HTR1D, CFD, IL7, CACNA2D1, ISG15, PIGK, FMR1, LAPTM5, COL4A1, SART1, PYCARD, CUL4A, ELK1, SMAD1, NRP1, ROBO3, KCNMB4, SPTLC3, DAB2, IKBKG, GALNT1, MARS2, SIL1, IRAK1, COX7B2, PDE3B, SRSF9, ATP6V0C, LAMA2, MAOA, PLPP1, NEGR1, MFNG, NFKBIB, EIF4A2, RPL38, CAMK2G, CKAP4, CAMK4, F11R, CADM3, IL17RA, CLDN1, RAPGEF1, NEDD4L, PHKB, TLR3, ALAS1, POLR3B, MMP2, SMAD2, IL12A, SUMO3, RNF5, CTSA, PDHA1, MYL7, PSMB7, GRIN2A, PARD3, EEF1A2, MAN2A1, PRKACA, MRPS9, AGPS, POFUT2, IL24, PTGER3, FUCA1, CSF3, PPARG, MGAT3, PLD3, MYL6, EXOSC10, CCL2, ID1, AKR1B1, MAP2K4, CREB1, EPS15, HEXB, PARS2, PIAS2, TUBA3C, GALNT13, U2AF2, CDC42, POM121C, OSMR, SNRPD3, SMAD9, PDE3A, PPP2R1A, GABARAPL1, MRPS16, POLR2D, NRXN2, LMAN2, C2orf15, ATP7A, BAK1, RPL11, NLGN2, UBE2M, TBC1D4, MAGI3, STEAP2, TJAP1, PDCD4, DARS1, LIFR, RPS10, NOTCH1, UBE4B, ST6GALNAC5, TGFB2, SORBS1, POMP, XIAP, MAP2K5, ATP6AP1, CASK, ALOX15B, KIDINS220, OCLN, ITGA2B, FOSL1, NUP54, TBKBP1, SAE1, ARPC5, AP1S2, GLUL, TAB3, SCNN1G, RIPK1, TIMP1, ANPEP, IL13RA1, TJP3, SEMA3F, SLC18A2, MMP9, RNF125, BCL3, ETS2, MRPL24, ALG5, ATP2B1, SELENOS, ASAP3, PFKFB4, VPS37B, STX1B, AP1M1, PSMB4, CREM, RPS6, MRPS21, SRSF6, NFATC2, ATM, ST3GAL5, HLA-DRA, RBL1, CTNS, IRAK3, CFH, SEMA7A, SSR1, B4GALT3, NF1, PGK1, COX7C, RAB22A, TFRC, LPCAT4, PRPF38A, MAPK11, AMOTL1, RPS15A, DYNC2H1, WNT10B, LTBP1, GABRE, GNPTG, LSM7, PPP3CC, EIF3D, MRPL11, RPL5, CLTB, MYH15, TBXA2R, SHC3, PLXNA2, DDX3X, SLC27A2, ITGA4, CDC27, CSNK2A1, MED13L, PIAS3, MYH9, FGFR4, KCNJ12, PLAU, HSPA1L, IL17RB, P2RY6, MGAT5B, ADRB1, EIF1AX, RAPGEF3, P2RX7, COL6A2, PSMD11, SHANK2, TANK, GPC4, PTPN6, UBA6, UBR5, BET1L, EHD4, ACAT2, YWHAE, PSMD7, GLUD2, NECTIN2, TNXB, SMPD3, CTTN, RASA2, ATP6V0A4, MASP1, UQCRQ, SLC27A5, RPS18, UQCRH, GSN, RPL29, MED4, RPS5, PRPF31, MRPS15, TSPO, TWIST2, RPS8, GADD45B, TNFSF15, MRPL19, HES1, RPS26, CA9, ACAT1, IL2RB, FGFR2, UQCRFS1, CXCL16, DAGLB, ARSG, UBE2L3, ACVR1, RPL19, MAPK10, MRPS11, CCNB3, TWIST1, CST3, EIF2B4, SLC38A5, FGF19, NLRP1, NTSR1, ITGB1, MRPS18A, OGT, LAMA5, VAPA, BRK1, RASGRP3, FGFR3, S1PR1, IL6R, RPS6KB2, EPN3, DOLPP1, NTF4, PARVB, COL3A1, CSNK2A2, GPLD1, WNT11, APP, PAK3, AP4B1, DAGLA, BAIAP2, PRPF40B, PIGQ, TRIM37, XRN1, EOGT, P2RX6, UNC5B, NRAS, ARPC1B, ALOX12, PSMD3, SLC26A6, TRPM2, CERS6, APC2, POM121, PIGL, STK36, ESR1, SCNN1A, ITPKB, PPIL1, C5, REN, ME2, SLC9A6, IRAK4, CNGA1, LMO7, MAP3K20, MAP2K1, PAFAH1B3, FOLR1, PABPC5, PLA2G12A, RHOA, LEF1, RAD23A, JUN, FBXW7, TNFRSF9, CCNB2, VPS37C, GAA, LPAR3, RPL27A, CTSZ, EXOSC8, ATP2A2, EIF4G2, CLDN16, OPRL1, CERS3, GNB4, RALA, FST, ABL1, EPHA1, COX6C, ETV7, DDX39B, APH1B, CD36, PABPC3, ZNF274, CNOT7, SPHK2, NGFR, RPS4Y1, RPL28, PREX1, GRIN3B, GEMIN7, LAMP2, TSG101, MAG, SNRNP200, CXCL2, LAMP3, UROD, UBE2J2, STAT3, CD274, FGD3, PSD4, PREB, HMOX2, MAML2, TXK, NECTIN3, PSMD13, F12, WWP1, CD8A, CXXC4, BAG1, CUL7, NECTIN4, MAP3K2, TNFRSF6B, NCK2, ITGAE, COL4A4, STAT5A, RASSF1, TXNDC5, BEST2, IL1RAP, PGAM5, SLIT3, RUVBL1, BMPR2, PSMD1, VTCN1, SF3B1, TCF7L1, GALNT6, XRN2, ARSA, PSMA7, MRPL20, LAPTM4A, PFN4, TNFSF10, ST6GALNAC4, DCTN2, IKBKB, ABLIM3, CTSF, HLA-G, SLC38A1, NR1H3, PHKA2, BRAF, ST3GAL3, RASGRF2, CSF1, CXCL12, COL21A1, PRLR, POLR1F, EDNRB, RAC3, NAGLU, SRP9, TRPM7, TCERG1, RAB5A, CSF2, RPLP0, MEF2A, SSR4, NLK, ACER3, ST3GAL1, EDA, TUBB3, GNG11, PSTK, TUBB6, UBQLN2, BNIP1, RABEP1, CDC20, PLCB4, HDAC3, TLR4, B3GALT4, E2F4, RCAN2, NCBP1, SCNN1B, TGFBR2, COL2A1, POLR3K, SRGAP3, GCNT3, SPRED1, ADRA1B, LAPTM4B, EPB41L3, SEMA3G, BIRC3, RPS15, MLKL, SLC25A5, PPARD, CTBP1, PGAP1, COX4I1, THBS1, MRPL22, PFKFB3, ANK1, IL1R1, EXOC3, TRPC1, ARRB1, SGPL1, TEC, PDGFRB, RAP1B, GNA13, TOLLIP, MAP2K7, IFNGR2, BDNF, IGF2R, GABRG2, CASP7, ALCAM, DDX42, NPFFR2, EIF2B5, SAR1B, PC, CASC3, UPF1, DLAT, SKP1, ERLEC1, UBE2G2, ACER2, ACOX2, CDC40, FGD1, HBEGF, CPT1B, PLCB3, KIF5C, COMT, PPP1R12C, RAB3A, RPL6, GNA12, RPP25, ATP6V1C1, EPB41, IQGAP1, SEC11C, FGF11, MTREX, EIF3I, HKDC1, EIF3H, ARNT, SLC1A3, CYBA, ACE2, RAB11FIP3, NUP160, BEX3, IRF5, SEC61A1, PRKAA2, UBQLN1, PLTP, SLC2A1, ATOX1, STIM1, AP1S3, GNAI3, GNB5, OLR1, RPS6KA3, DERL1, GJA1, RPN2, ARHGEF6, SLC27A4, PIGX, CD46, CCL26, TP53, PIGZ, TFPI, CEPT1, TKFC, CAMK2D, F2R, CAV2, PABPC4, ALAD, AP4M1, PPT2, ATP1A1, IL15RA, BMP8B, RAB23, CHPT1, ATP6V0E1, CA13, INHBC, CA5B, CPT1A, ICAM2, LTB, THOP1, ARAP3, DLL3, TJP2, PSMD2, RPP25L, PPIE, THRB, PAFAH1B1, ENO2, SUFU, NGEF, MRPL27, WNT9A, GLO1, SNAP29, JAM2, FBXO2, CD40, CHRNB1, DNAJC3, UQCRC2, STRAP, SEMA6B, TNFRSF14, IGF2, TNFRSF10D, GM2A, SLC17A5, VDAC1, PXN, UGT1A6, ALDH1B1, PTGFR, LAMA1, ST3GAL6, GCNT4, CAV1, TBK1, CALB1, SGPP2, RPL14, GLI2, LFNG, AP3B1, GRHPR, EPHB3, TNFRSF1A, FZR1, SLC6A11, UPF3A, MSN, EPHB6, PAK1, LEPR, PRKCD, FAS, LIMK2, CA2, DPAGT1, MYLK4, MRPL36, ALG1, EPB41L2, ALDH9A1, STX18, CACNB3, COL4A6, EDC3, CCL20, HRH1, CR2, CDC26, HERC4, CCL28, EEF2, SEMA3A, PLOD3, UBE2D3, PFKFB2, SNRNP40, UPF2, B3GNT5, POLR2H, CASP10, KDR, POP7, YKT6, IFNAR2, AP2A2, DNAJC10, MRPL15, CSNK1G1, RAC2, MRPL21, CXCL10, SEMA4G, EPB41L1, PIK3R3, LDLR, SDC1, HGS, UBE2D4, GNA11, CDK4, CYBB, UNC13B, IMMP2L, ACHE, PLXNA1, INHBA, CTSW, ID4, RASA3, UROS, GATB, NR3C2, NTNG2, EGLN1, GALNT14, SLIT2, ACTG2, IL20, C2, SNAP25, GIT1, GGA1, TNFRSF11A, SEMA4B, PIGW, ATP6V1E1, MID1, CTSH, PTGS1, HERC3, CCL27, PLA2G4E, GEMIN4, STAM, RPS21, PLK1, MAD1L1, SLC24A1, LIMK1, DHX58, ALDH7A1, CACNA1C, RPL10A, THBS2, EZR, CDH1, GNAO1, ALG14, RPSA2, PARD6G, COL12A1, PLD2, CDC25C, ATP6V0A1, USP8, SPN, VDAC2, ACACA, CAMK2B, WNT7B, AXIN1, TNFRSF10C, LAMC2, ANGPTL4, PAK2, CPOX, GNA15, TCF7L2, IRAK2, MRPL9, TRAF1, ADCY6, PDGFD, MAPKAPK2, NUP98, KARS1, BMAL1, SFRP1, BTG3, STAT2, ACVR1B, ITGA9, RAB11FIP4, STIM2, IKBKE, MET, UBE3B, FLNB, CACNA2D3, MKNK2, TIAM1, CUL4B, NKD2, RBM22, KAT2B, NUDT16, CNOT3, PIGV, SKP2, ADORA2A, NUP153, RAN, POLR1E, CASP1, B4GALT6, SLC36A1, TNFRSF8, ST6GALNAC1, IL6, GGA2, JAM3, ILK, PTAFR, ZMAT2, CTSB, EEF1A1, STK4, SPP1, EIF2B1, MAPKAPK3, CXCL14, LARS2, HAGHL, BAG2, MT1X, B4GALT5, SDC3, RPP40, PTEN, GALNT7, PPP1CC, ORAI2, GRK5, SF3A2, LDHC, CPEB1, FECH, OR52E2, CALML3, RPS6KB1, GPC1, GANAB, HLA-DMA, CRB3, FRS2, ABAT, FLNC, FUT2, PDE6G, XAB2, PSMB3, CLOCK, ANAPC2, PCBP1, NPR1, NAGPA, ACTB, CSNK1G3, RHOBTB2, CAMKK2, CTNNBL1, SPRED2, PRPF8, FZD10, ANGPT4, CPT1C, SENP2, TBXAS1, NOD2, SEMA4C, UBXN6, POLR2L, BMPR1B, SCARB2, PARN, PDCD6IP, ITGB4, TRAF2, FMN2, TNFRSF21, TCF7, CACNA2D4, CD86, PLCE1, NLRX1, CRK, SPCS2, PLA2G4C, ITPKC, MRPL18, F8, CXCL1, ACVR1C, HLA-DQB1, ASAP2, SH3GL1, HSP90B1, RASGRP2, LRRC4B, GXYLT2, GNB2, PSMB9, CACNG7, AVPR2, RBM8A, GABARAP, ATP6V0B, RAB3B, CLDN4, CD38, COL1A2, PTPRJ, DBI, HEXA, DKK1, SOCS2, STX6, ST3GAL2, CACNG8, SRSF2, STX10, ACP5, RPL31, DNAJB11, SLC31A1, PAN3, NPR2, FOXO4, SLC12A5, RPL12, RPS6KA2, CST4, RPL18A, TNC, RARS1, HTR2C, VAMP8, TGFB1, CDC5L, NUP88, PIM1, SH3GLB1, FYN, RPL35, NUDT16L1, PIWIL2, COX5A, CAMKK1, NUP155, SLC8A1, NTN4, NXT1, SLC16A10, CERS5, TRIP12, ADORA2B, HNRNPM, MAP3K8, MRPL2, GAPDH, UGCG, DIAPH3, PIK3CD, MGAT4A, LAMB3, CXCL8, CHMP3, PTK2B, C1S, TUSC3, CCR10, UNC13A, PSMC5, AQR, NGF, ADCY9, GTF2IRD1, AP1S1, UBA52, CREB3L2, NUP62, SERPINE1, PSMD6, EXOC2, FGR, RPL30, MTFMT, YARS1, TNFRSF10B, MAD2L2, DIS3, SNAI1, CD14, RAB11FIP5, SRGAP2, BMP2, EFNB1, SLC5A1, RPL27, COL1A1, UGGT2, SRSF4, AP1G1, PORCN, CARS2, PPP2CA, VPS28, GNS, CHMP2A, POLR1B, PSMB1, CACNG4, UBQLNL, PIP4K2A, ENPP2, CD59, BLVRB, GRK6, MAGI2, RASAL1, ARHGEF7, GLB1, ERO1B, VDAC3, CAMK1, PLA2G2A, SLC40A1, TNFSF13B, PTCH1, MAOB, EXOSC2, ITGA1, NCF2, TUBB, IL11, RPL9, TRPV6, TRADD, DIAPH2, NFE2L2, THOC3, SMAD6, PFKL, POMT1, MED12, FARSA, LAMA3, HDAC1, MMAB, RET, GALNT2, TNFAIP3, RAB7A, NUP43, FRAT2, AP2A1, NPLOC4, TAS2R5, ARHGDIA, GXYLT1, FARSB, IGF1R, PRPF3, NLRP3, DNM1, TPR, INHBE, ALG2, MRPL35, CLDN3, UBE2A, KSR1, CHMP4B, FXR2, PSAPL1, ANAPC11, KDSR, IL7R, PPP3CA, CNOT2, SNRPD1, MT1M, CDKN1A, DDX46, SEC24D, POLR2B, NECTIN1, EXOSC5, KCNN4, VEGFC, FUT9, RAB5B, SKIC3, M6PR, HRAS, POGLUT1, EIF4G3, IL1B, HSPD1, HLA-E, MAGI1, POP1, STX4, CTSS, B4GALT4, MEF2C, PIKFYVE, RAB31, DLG4, RPL15, ANAPC5, PSMD8, PDK1, SPCS3, PLAT, PLAAT3, BUD31, PLXNB1, PKM, GALNS, NFASC, VCP, GNAS, GLS, TH, ANGPT1, NPC1, TRAF6, P2RY2, PLAA, CBL, PTPRF, PDIA6, PDE1C, EIF2AK3, ROBO1, PPT1, PDGFA, SEC62, GABRA2, PYM1, PRKCSH, PLA2G4A, ALG8, PTPN11, SNAP23, MRPL16, PPP2R2C, EIF2S2, DYNC1I1, SEC24C, CHMP5, IQSEC1, COL11A1, CHRM3, MT1G, POP5, AGA, PPIF, CARS1, SPHK1, WNT6, LAMB2, UBE2Q2, PDGFC, HK1, AFDN, MED16, GNAI2, LLGL1, IL22RA1, PLCG2, AP3S2, SLC3A2, CDH15, PARVA, CXCL11, PIWIL4, RPL37, CADM1, MRPS12, TOB2, EIF2AK2, CDC23, ADRA1D, ZYX, SMAP2, TUBB4B, RPLP2, TRPV4, CSNK1D, MRPL13, POLR2E, DLL1, COL5A3, RPS3, MPHOSPH6, SLC1A5, SELENOI, ERCC8, JUNB, IRS1, CASP9, SMPD1, THBD, ANAPC4, ARPC1A, AKR1B10, SEMA6C, DNAJC1, ACAP2, PAN2, SEC61G, NRCAM, PPP2R5A, MAP2K2, MAPK7, NOD1, PIGT, SNRNP27, SF3B6, PRPF38B, HMBS, PPARA, KLHL13, RRAS, BCL2L1, DDX23, RAPGEF4, FTMT, STAT4, LPAR4, CRKL, EIF4EBP1, SEMA6A, LAMB1, ARHGEF11, PSMD4, ABLIM1, RPP38, ENTPD4, RALBP1, IARS2, SNAI2, SGSH, PLA2G15, PAK6, SMO, UQCR11, RPL22, KCNMA1, PRKAA1, ARHGEF4, RDX, TCIRG1, MMP1, CALR, RAF1, ATP6V1F, IDUA, PRKAG1, TNFRSF11B, PDGFB, CBLC, EGLN2, SRSF1, KAT2A, CSNK1G2, PRKG2, SNF8, HSP90AB1, SMAD5, CREB3L1, RASAL2, DDOST, WNT3A, UBE2C, UBE2E3, MDH1, IL21R, WNT7A, FLNA, RPS11, GTF2I, ACSL4, NLN, MRPS18C, BRCA1, TACC3, FN1, RHOBTB1, PABPC4L, LSM4, SEMA3D, XBP1, GPAA1, UBE3C, VIPR1, FZD1, ME1, OTUD5, NCKAP1, ITGA2, SEMA3C, PPP1CB, ITGA11, PRKAG2, AKT2, SFN, GRIN2D, SPIRE1, ITGB7, STING1, POLR1C, CDH4, GNG4, TP73, RPL22L1, CCNB1, OS9, PARD6B, RPL34, SEC61B, INHBB, CD276, ICAM3, PTK2, SSX2IP, DOLK, PRDM4, GABRP, EIF3C, FZD6, GABRG1, RPS14, SNU13, PLAUR, TNFRSF1B, TENT4A, DPM2, RRBP1, COX7A2, CCL22, ITGA10, DTX2, RHOD, CHRNB4, SPCS1, MED24, RPS2, CUL2, RPS6KA6, TAB2, SERPINF2, IARS1, FGFR1, HSPA9, UPF3B, CISH, STX2, FZD9, STAT5B, NKD1, KLHL9, MGAT4B, PKMYT1, PTPRM, DPM1, EXOSC7, RYR1, ATP6V0D2, PRICKLE1, AP2M1, PRICKLE2, GNPTAB, PIK3CB, PRPF19, BIRC2, DMBT1, VEGFA, CYP4X1, GLI1, DIAPH1, NEDD4, CDKN1B, NTF3, ALYREF, UQCRB, ACSBG2, YARS2, GABRQ, UBA2, UBQLN4, CSNK1A1, TUBA4A, ENAH, MCOLN1, MDH2, CCL5, COX8A, WFS1, LARS1, ARHGEF1, BAMBI, PPP3CB, RPS12, HAGH, SEMA5A, RPL3, PRKAB2, ITGB6, POLR2A, RIGI, SOCS1, RPP14, SCP2, TRPA1, PLEKHO2, HYOU1, IL20RB, SEC31A, C1R, CBLB, PPP2R2A, PPOX, ARFGAP2, HNRNPA3, GUCY1A2, TRA2A, SELPLG, CD47, HLA-DPB1, BCL10, GRK2, CCND2, LYN, DVL3, LCK, MGLL, GEMIN8, TYK2, GEMIN6, IRF3, SLC46A1, SRP19, HSPB1, IL23A, HNRNPU, TNFSF9, GALNT12, TJP1, VPS36, VEGFB, DPM3, PRPF4, FAU, SYMPK, ACAP1, EIF2B3, MEFV, STX3, CTSC, SDC4, IRF7, MT1F, FOXO1, CCDC12, TUBA1C, LDHB, FUT4, CLTA, NUP85, PSMF1, FH, MGRN1, PATL1, MRPL4, DDB2, CHRM4, CD22, GNG12, LAMC1, CLCF1, SRF, ST6GAL1, DHX16, EPHA3, ITGA6, SEMA4F, TLR2, COX6B1, OXTR, MME, POLR2G, LRP6, LPAR1, EPHB4, FGF13, GGA3, EIF3F, ABL2, SDC2, LAMA4, FZD4, AP3D1, UBE2N, SCD, PIP5K1C, NCOA1, PIP4K2C, RARS2, MAP3K4, ACAP3, NTN1, SHC1, PLXNC1, UBE2O, ACSS1, CNTN1, VCAN, POFUT1, TLN2, EPHA5, RAB11FIP1, VANGL2, C1GALT1C1, COX10, ITGA3, TMSB4X, UBE2W, PRKACB, NTRK2, CXCL9, EIF3J, MYH3, LPAR2, SEC31B, FZD8, PARD6A, GBA1, SUGT1, RYR2, IL15, EDEM1, STAT6, TUBB2B, EIF4E2, HSPH1, FUT3, DTX1, EPRS1, BTG2, NSF, ALDOA, TNFRSF10A, ROCK1, MRPL12, POLR3D, CHERP, MYH14, KIF5B, RAMP1, WASF3, BAD, WASF2, RPP21, SLC1A1, VTA1, MRPL32, E2F5, CHST10, DRD2, HLA-B, KCNQ4, ADRB2, PFKP, NAGA, SMURF2, FTL, EXOSC1, ITPR2, CLN5, ARHGAP35, BTG1, RPS23, NOTCH3, SOCS5, CPLX1, INSR, LAMP1, MRPL28, PRKG1, EIF4B, GLA, ITGAV, PIAS4, PIP5K1A, SMPD4, SKIC8, SGK1, S1PR3, CGN, MRPS10, SLC16A2, RPL32, GHR, GRM3, A4GALT, KCNQ5, FZD5, HLA-DPA1, PRPF6, CREB5, CAPN1, QRSL1, ELOB, PIGF, PTGER4, SCN1A, VCAM1, STX8, USE1, RPL8, MYLK, POLR1H, EIF4E, HMMR, ATP6V1H, GLG1, TNFRSF25, PPP3R1, INPP5D, MED14, B3GNT4, GUCY1A1, DNM2, HDAC2, AGRN, MDM2, RPS27A, BCL2, SMAD7, SH2B1, ADRA2C, SF3B5, RPS27L, DNAJB1, MAN1B1, TUBA1A, RPL13, NUMBL, CXCR1, PLPP2, RPN1, ALG12, MOGS, RPL37A, PLXNA3, UBE2Z, SLC27A6, SLC25A4, MMP7, MRPL33, CFB, SIN3A, XPO1, RSL24D1, CTSO, LHB, CLCA2, EEA1, EFNA1, AP1M2, NUP210, ACSL1, DOCK1, PLPP3, FGF2, DLG1, DVL2, UBE2K, TBL1X, AQP1, PTPN1, POLR3H, GALNT4, KITLG, WBP11, RELA, RHEB, YOD1, TRA2B, MPDZ, PRKCQ, SNRPB, SOCS6, PIP4K2B, DYNC1LI1, TRIP6, TNFRSF12A, ASIC1, PIK3CA, SSH1, LPAR6, ANAPC13, KCNB1, ATF2, CA12, RPS13, PIGG, RXRA, NAPA, MGAT1, IL12RB2, PRKX, PSMB8, USP39, WASF1, PDCD1LG2, XPO5, TPM2, PLCD1, HGSNAT, RPL13A, MYD88, CHMP4C, ADCY3, S1PR5, FES, FPR1, PTGS2, DCN, CASP3, SCN5A, RGS2, ACVR2B, SIGLEC1, RAMP2, AMPH, CLDN9, KCNJ2, TLR5, MAML3, SRGAP1, ACOX3, PLCB1, GALNT10, SNRPC, JAG1, NCSTN, MAGED1, PIGB, SPRY1, THOC1, PLXNB3, PLXNB2, EDAR, FZD2, MAPK3, NLGN4Y, EHD3, SUMF1, SNRPA, HAP1, EPN2, FGF5, LPCAT2, F5, ACTG1, STAM2, CX3CL1, SIAH1, RIN1, ATP6V1B1, FZD7, TARS3, B4GALNT1, PSMB10, CHMP7, CCNA2, TRPM8, HTR7, MRPS2, PSMC3, DTX3L, CUL1, SSR2, ARHGEF12, CERS4, CTBP2, RASSF5, SEMA3E, ATP1B3, RBM17, BCAP31, SMNDC1, CFL1, RGL2, SH2D2A, RAPGEF5, RELB, CPS1, RAB11B, PFN2, PUF60, TNNC2, IL13RA2, SOCS7, RBMX, MAPK12, TNF, FPR2, CLDN15, SLC4A2, CNOT6L, ABI2, PVR, B3GALT1, MAPK13, MAP3K5, GAB2, C3, HSD11B2, HMOX1, SEMA5B, KEAP1, P4HB, SEH1L, CFI, STX11, TACR1, STT3A, HARS1, GALNT5, MT1E, AP2S1, NPY1R, NCOR1, RXRB, CERS2, PLRG1, ATG12, TOB1, UBOX5, SEC11A, DAAM2, AP3M1, EPHA2, DDX5, MAP3K1, GCNT1, WNT16, SEMA4D, MAN1A1, FTH1, TSC2, IFNGR1, ALG3, TNFSF11, DHX15, ATP6V1E2, SF3B4, ALG11, CSF1R, DNAJC6, DNM1L, AKT3, FARS2, FUT1, CCND3, TXNL4A, IFNAR1, ATP2B4, NR3C1, STT3B, NFKB2, TFAP4, GALNT3, AP2B1, TNFRSF19, CACYBP, EFTUD2, PPP2CB, VCL, ATP1B1, DVL1, UFD1, NHERF2, ERBIN, FADS2, RPS20, EIF3E, POLR3G, SSH3, DTX3, ATG5, ABCA2, PARP1, PDE2A, PPIL2, MT2A, ITGB2, GAD1, PDE5A, ASAP1, CTNND1, ARPC3, SAR1A, SRP72, RBX1, CANX, EFNA5, PITX2, COL27A1, PLA2G6, TRAK2, PLCB2, UBA1, CTNNA1, ACTC1, ITPR1, MAD2L1, HLA-C, NOS1, ARAP2, CD70, SMPD2, MRPS6, LDHD, CARD11, POLR3E, RAE1, SEC24B, ACSS2, HLA-DOB, ACTN4, GNG10, CDH2, DIS3L, CALD1, PROC, TNNT2, MYC, EIF3B, RPL17, EDN1, EHHADH, THRA, STAT1, HOXD10, LPCAT1, RGL1, HARS2, RAB11FIP2, POLR3C, UBE2D2, RNF185, IL2RG, IL4R, MC1R, ETS1, COX5B, ARHGDIB, WNT3, THOC5, MAN1A2, PPP1R15A, EPHA4, UQCRC1, GABRA3, CXCR2, SARS2, KIT, IL20RA, ITGB8, CNOT9, COL6A3, MRPL34, LSM3, TIMP3, DUSP1, NCF1, MRPL3, RPL36, MRPS5, WWP2, PDIA4, SRSF3, AGAP2, JAK2, SH3GL3, APOC3, CDC16, NPBWR1, CDC34, CD63, CD68, NARS1, SHANK3, RPL23, ROCK2, DNASE2, PDIA3, UBE2R2, MYL2, B3GNT3, IL18R1, PHAX, INPPL1, SLC12A2, CLTCL1, ETV6, OR52N2, THY1, TNFRSF18, GLUD1, ST3GAL4, IFIH1, CACNA1B, RASA1, DNAJB12, CACNB4, RASGRF1, ALDH3A2, SPRED3, WNT5A, B3GLCT, MYO10, GRIK2, BAX, RAP1A, HSPA1A, UBA7, LDLRAP1, NUP93, P2RY1, COL6A1, PTPRB, PSAP, MRPS7, RPS25, CERK, NOG, SH2B3, SHANK1, RPL4, RAC1, TPP1, RPS6KA4, PPP2R3A, CARD9, GRIN3A, FOXO3, MPZL1, TFDP1, GPR156, AGT, NXT2, VARS2, MAVS, KPNB1, CDC25A, ADORA1, HSPA4L, CA8, SEMA4A, MAP2K3, AP1B1, TNFSF14, CYP2J2, FBXW11, PPP1CA, ITGA5, DCTN4, MGAT5, ATP6V0D1, LSM2, VDR, RFT1, PPP2R5B, SIPA1, MBTPS2, GAS1, HHIP, SLC30A1, SPRY2, AAAS, HNRNPK, SKIC2, VPS25, DPYSL2, LSM1, PABPC1, CPT2, PAK4, L1CAM, PPP2R5D, FAAH, ID3, UGGT1, COL5A1, ID2, SNRPE, PRKCE, STXBP1, SORT1, RASGRP1, B3GALNT1, ADAM17, XPOT, HPSE, RPL3L, KCNK5, ACACB, KL, PSMB6, IQSEC2, PHKG2, IDS, TPM3, RPP30, CLTC, PIGM, SRP68, POP4, PLCG1, SPRY4, CLDN23, NFKBIE, DCPS, ADCY7, GLI3, IL1A, DARS2, MARCKSL1, CYP27A1, GCNT2, PLA2G4B, ARAF, AZI2, VANGL1, PIGS, MYL9, THBS3, HSPA5, DET1, MARCKS, MYL6B, IL1R2, JAK1, CTNNB1, PROS1, THOC2, MUC7, CA3, MYH10, C1GALT1, DTX4, CCR7, UBE2L6, PLCD3, LUM, ELAC2, SERPING1, UQCR10, SCD5, GEMIN5, EPHA6, SP1, FBXO6, TAB1, NUP37, EIF4G1, ACSL3, STUB1, VAV2, DNAJB2, CCND1, UBE2I, NCOR2, CTNNBIP1, ORAI3, PHF5A, B4GALT1, ORAI1, P2RX4, ERN1, COX6B2, SLC27A1, VASP, WARS2, MAP3K7, WNT5B, APH1A, IL6ST, C3AR1, DNAJC5, POLR2F, TICAM1, ATP6V0E2, PATJ, DEGS1, MAPK1, EIF3G, SGMS2, NCAM1, SRP14, TPM4, PDGFRA, ACADM, ARPC2, RALB, MAP2K6, EXOSC4, TRAM1, ZCCHC7, CLNS1A, EPHB2, HK2, CNTF, RPL35A, ATF4, WNT4, EXOSC9, WNT2B, ITGA7, CFLAR, BUB1, CDH3, IL18, ABLIM2, OR2S2, EIF4A3, CARD6, EIF1, CYC1, SELL, ICAM1, VAMP3, ERC1, EHD1, CAPN2, AARS1, HYAL1, TF, DNAJA1, CXCL3, THOC6, PFN1, SCN1B, GUCY1B1, CCNA1
Column: 41598_2017_19010_MOESM13_ESM.xlsx-COMPARED_GENES-INVASION_AND_METASTASIS_X_ANGIOGENESIS; 41598_2017_19010_MOESM12_ESM.xlsx-COMPARED_GENES-INVASION_AND_METASTASIS_X_ANGIOGENESIS
Caption: was applied to all 3717 DEGs found in our analyses of q-values (Supplementary Table **6D**)  Supplementary table 6D

Paper: PMC5792437 (part 13 of 66)
